Gene lists read by software from the paper's tables and supplementary files (Rummagene). Names were converted to human gene symbols, whatever the organism studied; row order is not kept.

Genes (6): CDK1, CHEK1, CDK4, CCNA2, CCNB1, CHEK2
Column: pharmaceuticals-19-00111.nxml-Table_A2-Hub_Genes

Paper: PMC12845352
